Gene lists read by software from the paper's tables and supplementary files (Rummagene). Names were converted to human gene symbols, whatever the organism studied; row order is not kept.

Genes (199): ACTN1 ADAMTS7 ADGRG6 AIP AMBRA1 AMPD3 ANKRD11 ANKRD17 ANKS1A AP5Z1 ARHGAP12 ARHGAP24 ARID5B ARRDC2 ASCC2 ASPRV1 ASXL1 ATP11A ATXN1 B4GALNT4 B9D1 BASP1 BBS5 BCAS4 BCL10 BFSP1 BMP7 C1orf105 C20orf204 CABLES1 CASZ1 CBL CDK5RAP2 CHPF2 CLMN COPG2 CPNE6 CRBN CRIM1 CTNNBIP1 CTNND1 CYTH2 DDAH1 DENND1B DNAJC21 DNAJC28 DOT1L DST DYRK1A E2F1 EGFR EMX1 EPAS1 EPHB2 ESYT2 FAM107B FBXO17 FBXO27 FEZ2 FOXD3 FOXK2 GBF1 GMPPB GPR137 GRB7 GSX2 HDAC6 HECA HERC4 HIVEP2 HOMER3 HOXA11 HYKK ICAM1 IGF1R IGFLR1 IPO7 IQGAP1 IRS2 ITGA2 ITGA6 ITSN1 JPT2 LAMTOR1 LOC107985567 LRRC24 LRRK1 LYSMD2 MAP2K7 MAP3K20 MAPK8IP3 MB21D2 MEF2C MGAT1 MITF MLXIP MREG MXRA8 MYH9 MYL12B MYO1E MYPN NAPRT NDUFS7 NRP1 NUAK2 NXN OCEL1 OSBPL10 OSBPL9 PACS1 PARD6B PAXX PCID2 PDGFC PEX14 PGPEP1 PIGP PKDCC PNPO PPFIBP1 PPP2R2A PRDM1 PRKACB PRKCG PTPRH PTPRK RASA3 RASAL2 RASGEF1A RASGRP3 RASSF3 RBMS3 RCN2 RCOR2 RERE RHBDF1 RHOH RHPN2 RIN2 RNF121 RNF169 RNF216 RPS9 SCMH1 SDK1 SEMA3C SERPINE1 SERPINH1 SETD5 SGIP1 SH3BP5 SLC25A4 SLC27A3 SLC30A5 SLC33A2 SLC44A5 SLC45A1 SLC4A7 SMPDL3A SMURF1 SPC25 SPRYD3 SPTBN1 SREBF1 SRGAP1 SUSD2 TGFBRAP1 THEM4 THSD7A TJP2 TLE2 TM4SF18 TM4SF4 TNFAIP8 TNFRSF1A TNNT1 TNS3 TPPP TPX2 TRABD2A TRDMT1 TSC22D1 TSPAN31 TSPYL2 TXNL4A UACA USP10 USP54 VGLL4 VXN WSB1 WWTR1 ZBTB17 ZCCHC24 ZDHHC8 ZNF217 ZNF513 ZNF780B
Column: 13046_2023_2698_MOESM5_ESM.xlsx-H3K4me3_si-GATM_vs_si-NC-geneId
Caption: pancreatic cancer cells with GATM knockdown and control cells was performed (Fig. S6A; Supplementary materials_0**5**)  Additional file 5

Genes (228): ACACA ACP7 ACTN4 ADORA2B AGFG2 AGO2 AHCY AHNAK ANAPC4 AOPEP AP1G2 AP2A2 APC2 ARHGAP12 ARHGAP24 ARHGAP32 ARRDC2 ASB1 ASDURF ATOSA ATP6V1E2 ATXN1 B4GALNT4 BASP1 BCAS4 BCL10 BFSP2 BRI3 C1orf105 C2CD3 C6orf132 CABLES1 CACNA1D CACNG6 CALM2 CAMK2N1 CAPZB CCER2 CCR7 CDKL2 CDKN2D CDR2L CENPS CHCHD10 CHRNA10 CHST14 CLTA COG3 COL27A1 CXCL16 CYP26B1 CYTH4 DDAH1 DDX59 DNAJA1 DNAJB6 DOCK4 DRD4 DST DUSP12 DYRK1A EDN1 EFNA5 EGFR EHBP1L1 EID3 EIF3K ENKUR ENTREP3 EPHA2 ERBB3 ERICH6 FAN1 FBXO17 FBXO27 FKBP4 FRMD6 GALE GALNT7 GARRE1 GARS1 GATD1 GBE1 GGN GNA12 GPR150 GPR155 GSN HAS3 HBEGF HHAT HIVEP2 HK2 HMG20B HMGN5 HNRNPC IFNL4 IGF1R IQGAP1 IRF2BP2 ITCH ITPKA ITSN1 KIF13A KLHL11 LEMD2 LGALS13 LIPT2 LPP LYSMD2 MACF1 MALSU1 MAP3K12 MAP3K20 MATCAP2 MEF2C MID1 MREG MRPL15 MRPS28 MUC5AC MXRA8 MYBBP1A MYL12B MYO10 MYPN NCCRP1 NCLN NEBL NHSL1 NPB NPLOC4 NRL NSUN7 NUDT13 NUP98 NXN OSBPL9 PACSIN2 PAK4 PANK4 PDE4B PEDS1 PEG10 PFKFB3 PFKP PHKG2 PIGP PITPNC1 PKP3 PLD1 PMEPA1 PMF1 POLR3H PPP1R14A PRKCA PRNP PSMC3IP PXN RAPGEF1 RASA3 RFFL RFT1 RGS20 RHOG RHPN2 RIN2 RINL RRP36 SCARB1 SECTM1 SEH1L SEMA3C SERPINH1 SGIP1 SGSM2 SH3BGRL3 SLC23A2 SLC25A17 SLC2A2 SLC4A7 SLC61A1 SMURF1 SMYD3 SPC25 SPSB1 SSMEM1 ST3GAL6 STAM STK3 STK32B STK40 SYCN SYF2 TACC2 TAMM41 TANGO2 TAOK2 TEX2 TIAM2 TM4SF4 TNFRSF6B TNRC18 TNS3 TPX2 TRAM2 TRERF1 TRIM56 TSC22D2 TWIST2 TXNL4A TXNRD1 UACA UBAP2 UTP20 UVRAG VEGFC VPS33B VXN WBP1L WWTR1 XRCC2 ZBTB46 ZNF217 ZNF254 ZNF414 ZNF444 ZNF678
Column: 13046_2023_2698_MOESM5_ESM.xlsx-H3K4me3_si-GATM_GAA_vs_si-GATM-geneId
Caption: pancreatic cancer cells with GATM knockdown and control cells was performed (Fig. S6A; Supplementary materials_0**5**)  Additional file 5

Paper: PMC10304235
